Paper: PMC9065469
Source: Rummagene, which extracts columns of genes from supplementary tables. Genes are given as human symbols even where the study used another organism, and not in the table's order.

Column: fphar-13-770344.nxml--Gene
Caption: the target proteins or differential genes in the JAK/STAT signaling pathway are shown in **Table 1**  The relationship between LS and the target proteins or differential genesPTPN11PIK3CBPIK3CDPIM1AKT2EGFR
Genes (6): PIM1, EGFR, PIK3CB, PIK3CD, PTPN11, AKT2
